Paper: PMC4032628
Gene lists read by software from the paper's tables and supplementary files (Rummagene). Names were converted to human gene symbols, whatever the organism studied; row order is not kept.

Column: 2040-2392-5-31-S8.xlsx-Sheet1-Table_S3_Median_expression_correlation_coefficents_based_on_data_from_Kang_et_al_2011
Caption: S2. These analyses were also performed with ten additional genes: ACTB (a housekeeping gene), CHD**8**  Additional file 8: Table S3Median expression correlation coefficients for ACTB, CHD8, DYRK1A, EFR3A, EFR3B, GRIN2B, KATNAL2, NRXN1, SCN2A, SHANK2 and SHANK3 compared to M12, M16, M2, M3 and all brain-expressed genes  Click here for file
Genes (11): ACTB, CHD8, DYRK1A, EFR3A, EFR3B, GRIN2B, KATNAL2, NRXN1, SCN2A, SHANK2, SHANK3

Column: 2040-2392-5-31-S14.xlsx-Sheet1-Unnamed_2
Caption: lipase [26], but structural analysis of Efr3 does not support this hypothesis (Additional file **14**)  Additional file 14: Table S9Top 100 genes co-expressed with EFR3A  Click here for file
Genes (99): AARS1, ACSL6, ANXA7, ARFGEF2, ARHGAP26, ARHGAP44, ARL8B, ATP1A1, ATP1B1, ATP2B3, ATP6V1B2, ATP6V1C1, AVPI1, B4GALT6, CBX7, CCNDBP1, CHN1, CNTNAP1, COPS7A, DDHD2, DIRAS2, DNM1, DUSP3, DYNLT3, EHD3, ENPP5, EPDR1, FAIM2, FBXO9, GABARAPL1, GABRA1, GABRB2, GABRG2, GLRB, GLS, GOT1, GRIN2A, HLF, HPRT1, HSPA4L, HTR5A, IDH3A, ILRUN, KCNAB2, KIAA0513, KRT222, LGI3, LYSMD2, MAP1A, MAP2K4, MAPK9, MDH1, NAP1L2, NAPB, NAPG, NCEH1, NCOA7, NDFIP2, NIPAL2, NRIP3, NSF, NSRP1, OXR1, PREPL, PRUNE2, PURA, RAB6B, RCAN2, REPS2, RPH3A, RTN3, RUNDC3A, SGTB, SH3BGRL2, SIAE, SLC12A5, SLC4A10, SLC60A1, SLC7A14, SNAP25, SNX10, SORL1, SPRYD3, STEAP2, SULT4A1, SV2B, SYN1, SYN2, SYNJ1, TACC1, TMEM130, TOLLIP, TPD52, TPRG1L, TUBA4A, UHMK1, VSNL1, ZMAT3, ZNF483

Column: 2040-2392-5-31-S7.xlsx-Sheet1-Unnamed_1
Caption: by Kang et al.[19], and these were used to perform the analysis (Additional file **7**)  Additional file 7: Table S2List of the genes in M12, M16, M2 and M3 and the subset of each which is included in the exon-array platform used by Kang et al. (2011). These subsets were used for the comparisons made in Figure 2D,E, and Additional file 17: Figure S7  Click here for file
Genes (434): ABHD12, ABHD14A, ABHD8, ABI2, ACOT7, ACSL4, ACTR10, ACTR2, ADAM23, AGK, AKAP11, AKAP6, AMN1, AMPD2, ANKRD13D, ANKRD34A, AP2M1, AP3B2, APBB1, APLP1, APP, ARF3, ARHGAP32, ARHGEF7, ARHGEF9, ARL15, ARL4C, ARL6, ARL6IP1, ARL6IP5, ASPHD2, ASTN1, ATG5, ATL1, ATP13A2, ATP1A3, ATP2B1, ATP2B3, ATP2C1, ATP6AP1, ATP6V0A1, ATP6V0C, ATP6V0D1, ATP6V0E2, ATP6V1A, ATP6V1B2, ATP6V1D, ATP6V1H, ATP8A1, ATRNL1, ATXN1, BAG4, BBS7, BCL2L10, BEND6, BEX2, BLTP3B, BRD3OS, BTBD1, BTBD10, BTRC, C2CD2L, C2CD4C, CACNB1, CACNB3, CACNG3, CADM3, CALM1, CALM3, CAMKK2, CAP2, CCDC106, CCDC6, CDH13, CDK20, CDKN2D, CEP68, CES5A, CHAC1, CHMP5, CHPF, CHST2, CIPC, CLIP3, CLPTM1, CLSTN1, CLSTN3, CLTB, CLTC, CNKSR2, CNST, CNTN1, COA3, COMMD7, COMMD9, CORO1A, CPE, CRBN, CRY2, CYB5D2, CYB5R1, CYP4X1, DACT3, DCLK1, DCTN1, DDX24, DEAF1, DLG2, DLG3, DLG4, DLGAP1, DMWD, DMXL2, DNAJA2, DNAJC30, DNAJC5, DNAJC6, DNM1L, DSTN, DUSP22, DUSP23, DUSP8, DZIP3, ECPAS, EEF1A2, EEIG2, EIF4A2, EIF4E, ELOVL4, ENO2, ENOPH1, ENTPD4, EPB41L1, EPN2, ERC2, EXOC6, FAM169A, FAM204A, FAM234B, FAM8A1, FAR2, FBXL17, FBXL2, FBXO28, FBXO34, FBXW11, FBXW7, FGF12, FKBP1A, FKBP1C, FN3K, GABBR1, GABRA5, GALNT14, GALNT8, GAP43, GAS7, GDAP1, GIT1, GLRB, GLS, GLYR1, GNAQ, GPI, GPR137C, GPRASP2, GRINA, GRM1, GSK3A, GSR, HACD2, HECTD2, HGSNAT, HK1, HNRNPH2, HOMER1, HS3ST2, HSBP1, HSD11B1L, HSP90AB1, HYAL3, IFNGR2, IGSF8, INPP4A, INPP5F, INPP5J, ITFG1, JPH4, KCNK3, KHK, KIF3A, KLC1, KLF10, LARP4B, LDB2, LHX6, LIN7B, LINGO2, LMBRD2, LNX1, LONRF2, LYPD6B, MADD, MAFB, MAGEE1, MAN2B2, MAP1LC3B2, MAP2K4, MAP7D2, MAPK8IP1, MAPRE2, MAPRE3, MARCHF1, MBLAC2, MEF2D, MGAT4B, MGAT5B, MGLL, MIA, MICU3, MINDY3, MLF2, MOAP1, MTCH1, MTMR7, MTMR9, MTPN, MTX2, MYO16, MYO5A, MYOM2, NAP1L3, NAPA, NAPG, NARS1, NCDN, NCS1, NDEL1, NDFIP1, NDRG3, NECAP1, NECTIN3, NEURL1, NGEF, NGRN, NKRF, NLK, NOMO2, NPY1R, NRSN2, NRXN1, NRXN2, NSF, NUDCD3, NUDT14, NUDT4, NUMBL, NUS1, OLFM1, OLFM3, OPA1, OSTM1, OTUB1, OTUD5, PAFAH1B1, PAK1, PCDHA1, PCDHA10, PCDHA11, PCDHA12, PCDHA13, PCDHA2, PCDHA3, PCDHA4, PCDHA5, PCDHA6, PCDHA7, PCDHA8, PCDHA9, PCDHAC1, PCDHAC2, PCMT1, PDE4A, PDP1, PDXP, PEBP1, PER1, PEX11B, PGM2L1, PI4KA, PIGX, PIK3CB, PIK3IP1, PIP4P1, PIP4P2, PITHD1, PJA2, PLA2G15, PLD3, PMM1, PNMA2, PNMA8A, PNMA8B, PNPLA6, POLR3F, PPP1R21, PPP1R2B, PPP1R9A, PPP2CA, PPP2R5A, PPP2R5B, PPP3CA, PPP3CB, PPP3R1, PRAF2, PREPL, PRKACB, PRKAR1B, PRKCE, PRKCI, PRKCZ, PRKN, PRKRA, PSMD1, PTPRN2, RAB11A, RAB2A, RAB39B, RAB3A, RAB3C, RAB6A, RAB6B, RAB6C, RABGAP1L, RABGEF1, RALYL, RBFOX3, REEP2, RETREG2, RFK, RGS2, RGS7, RND1, RTN3, RTN4, RTN4R, SC5D, SCAMP5, SCG5, SCN2A, SCN3B, SCYL1, SEC61A2, SELENOI, SERINC1, SEZ6L2, SGIP1, SH3BP1, SHANK2, SIRT2, SLC1A1, SLC1A6, SLC25A14, SLC25A4, SLC25A44, SLC30A9, SLC3A1, SLC4A1AP, SLC4A3, SLC8A2, SLC8A3, SLC9A6, SLC9B2, SMAP2, SNAP91, SNU13, SPATA2L, SPOCK1, SRPK2, ST3GAL5, STAM, STMN3, STOML1, STX12, STXBP1, SUCLA2, SV2A, SVOP, SYT1, SYT3, TAX1BP1, TBC1D22B, TM2D3, TM6SF1, TM9SF4, TMEM183A, TMEM62, TMEM70, TMEM8B, TMOD2, TPM3, TRAPPC10, TRAPPC6B, TRIM23, TRIM37, TRNP1, TRPC3, TRUB1, TRUB2, TSC22D1, TSC22D3, TSPYL1, TSPYL4, UBQLN1, UBR3, ULK2, USP11, VAMP4, VKORC1L1, VPS29, VPS35, VPS53, WBP2, WDR7, WSB2, YWHAB, YWHAG, YWHAH, ZC3H15, ZCCHC12, ZDHHC17, ZER1, ZFYVE9, ZYG11B

Column: 2040-2392-5-31-S7.xlsx-Sheet1-Unnamed_2
Genes (661): ABCC1, ACER2, ACOX3, ACTR8, ADAMTS10, ADAT1, ADNP, AHCTF1, AHDC1, AKAP1, AKAP8, AKAP9, ALDH1L2, ALKBH8, ALOXE3, AMMECR1L, ANKRD13B, ANKRD16, ANKRD17, ANKRD45, ANKRD49, ANO8, ANP32D, APC2, ARHGAP35, ARHGAP39, ARHGEF10L, ARHGEF11, ARHGEF18, ARID1A, ARID3B, ASPRV1, ASXL3, ATCAY, ATF7IP, ATN1, ATRIP, ATRX, ATXN2L, ATXN7L1, AZU1, B4GALNT4, BAIAP2L1, BAZ1B, BCL9, BCL9L, BCORL1, BICD2, BICRA, BICRAL, BIRC6, BPTF, BRCC3, BRD4, BRPF1, BTAF1, BTN3A1, CABLES2, CACNG7, CALR3, CARMIL3, CAVIN4, CBFA2T2, CBFA2T3, CCDC120, CCDC82, CCDC97, CD101, CDK11B, CDK13, CDR2L, CDRT4, CELF1, CELF3, CEP120, CEP89, CHAMP1, CHD3, CILK1, CISD3, CIZ1, CLEC16A, CLIP2, CLK3, CLMP, CMTM1, CNOT3, CNOT6, COG3, COG8, COPG2, CORO2A, CORO2B, CRACD, CRAMP1, CREBBP, CSGALNACT2, CSKMT, CSNK1D, CSNK2A2, CSNK2A3, CSRP2, CTC1, CTIF, CTTNBP2, CWC22, CWC25, CWC27, CXCR5, CYB5D1, CYP26A1, DCAF16, DCHS1, DCP1B, DDX46, DENND2C, DEPDC5, DGCR8, DHX16, DHX29, DHX34, DHX38, DISP2, DLK2, DNAJB7, DNASE1, DOC2B, DOT1L, DROSHA, DSCAM, DSCAML1, DUSP12, DYRK1B, E4F1, EFNA2, EIF2S3B, EIF3A, ELAVL3, ELFN2, ENOX1, EP300, EP400, EPB41L4A, EPC2, EPG5, EPHB2, EPS15L1, ERCC4, ERN1, ESCO1, EXO5, EXOSC6, FAM171A1, FAM184B, FAM193A, FAM193B, FAM20C, FBN3, FBRS, FBXL19, FBXO11, FBXO46, FBXW2, FCHO1, FEM1A, FHDC1, FLG, FMNL2, FNBP1L, FOXG1, FOXO3B, FUBP1, FZR1, GATAD2B, GLI4, GMEB1, GNA11, GOLGA5, GON4L, GPATCH1, GPR139, GPR161, GPRIN2, GRAMD4, GRIK3, GRIK5, GRIP1, GTF2H4, GTPBP2, GTPBP3, HARS2, HCFC1, HELB, HEXD, HIP1R, HIRA, HLTF, HNRNPUL2, HTR1A, HUWE1, ICE1, IFT38, IGF1R, IL16, INSR, ITGB3, IWS1, JAKMIP2, JMJD1C, JRKL, KANSL1, KAT6B, KBTBD2, KCNRG, KDM2A, KDM6B, KHSRP, KIAA0586, KIAA1586, KIF27, KLF3, KLF7, KLF8, KLHL11, KLHL17, KMT2A, KMT2C, KMT2E, KRABD3, LEO1, LHFPL4, LMTK3, LRIG2, LRP8, LRRC3, LRRC37B, LRRC4B, LRRC55, LZIC, MACO1, MAML3, MAP3K3, MAP4K4, MAPK7, MAST2, MATCAP1, MBD1, MBD5, MED1, MED12, MED13L, MED7, MEN1, MFHAS1, MGA, MICAL3, MIER2, MLLT1, MLXIP, MNT, MOB3A, MOGS, MORC2, MPHOSPH10, MSL2, MTCL2, MTF1, MTG2, MVB12B, MYBBP1A, MYO9A, NAA35, NALF2, NBPF1, NCKAP5, NCKAP5L, NCOA5, NCOA6, NDST1, NFIX, NFRKB, NFXL1, NHSL3, NIN, NINL, NIPBL, NOL8, NOVA2, NPR2, NSUN3, NSUN5, NTN3, NUFIP1, NUTM2D, OBSCN, OGFR, P2RY11, PAK1IP1, PALB2, PARP6, PATL1, PCDHB11, PCDHB13, PCDHB14, PCDHB16, PCDHB9, PCGF2, PCM1, PCNX3, PEX13, PGBD1, PGBD2, PGBD3, PGS1, PHACTR4, PHC1, PHC3, PHF12, PHF2, PHF3, PHRF1, PITPNC1, PLCG1, PLCXD2, PLXNA2, PLXNA3, PNPLA3, POGZ, POLR1A, POM121, POM121C, POMK, POU2F2, PPAN, PPAN-P2RY11, PPIL2, PPRC1, PRDM10, PRDM4, PRKCSH, PROSER1, PROX2, PRR12, PRR14, PRR14L, PRRC2A, PRRC2B, PRRT4, PRSS27, PSPN, PTPN1, PTPN23, PTPRS, RAB2B, RAB3D, RAD50, RAD54L2, RAI1, RAI2, RALGDS, RANBP3, RAPGEF1, RASA3, RBFA, RBM19, RBSN, RCOR1, RERE, REV1, RFX1, RFX7, RNF24, RNF34, RNF44, RNPS1, ROBO1, RPRD2, RPS6KB1, RSAD1, RSBN1L, RTF1, RTL9, RUSC2, SAFB, SAFB2, SAMD10, SAP130, SCAF1, SCAF4, SCAF8, SCNN1G, SCRT1, SCUBE1, SCUBE3, SEC24B, SEC63, SEMA3C, SEMA6A, SENP7, SETBP1, SETD1A, SETD1B, SETD2, SFT2D2, SIN3B, SIPA1L3, SIRT7, SKI, SKIC3, SKOR1, SLC12A6, SLC25A29, SLC25A30, SLC25A51, SLC25A53, SLC35E1, SLC35E2B, SLC35E4, SLC38A1, SLC38A7, SLC66A1, SLC7A6OS, SLC9A3, SMARCA4, SMC3, SMCR8, SMG1, SMG6, SMTNL1, SMURF2, SNAPC4, SNX29, SOBP, SOCS7, SPECC1L, SPEN, SPTAN1, SRCAP, SRGAP1, SRGAP2B, SRGAP2C, SRRM2, SRRM4, SSH1, STAG3, STARD5, STRADA, STX6, SUGP2, SUPT6H, SURF6, TAF1C, TAF1L, TAF4, TANC2, TAS1R3, TASOR2, TCAF1, TCF20, TCOF1, TET2, TET3, TEX22, TGFBRAP1, THRAP3, TIGD2, TIMM8A, TMC2, TMCC1, TMEM192, TMEM213, TMEM39B, TMEM44, TMEM81, TNRC18, TNRC6A, TOP1, TOP1MT, TOP2B, TOPORS, TPSG1, TRAF6, TRIO, TRRAP, TSNARE1, TSSK2, TTF1, TUFT1, TUG1, TUT7, TVP23C-CDRT4, TXLNG, UBE2O, UBR4, UBTD2, UBXN2B, UGGT1, ULBP3, ULK1, UNC79, UPF3B, UPK2, USP21, USP27X, USP49, UTP15, UVSSA, VPS39, WDR4, WDR59, WDR81, WIPF3, YEATS2, YLPM1, YY1AP1, ZACN, ZBTB2, ZBTB37, ZBTB41, ZBTB43, ZBTB49, ZBTB8A, ZC3H11B, ZC3H13, ZC3H18, ZC3H4, ZFP28, ZFP3, ZFP30, ZFP37, ZFP62, ZFP69B, ZFP82, ZFP90, ZKSCAN1, ZKSCAN3, ZKSCAN7, ZMIZ1, ZMYND19, ZMYND8, ZNF117, ZNF121, ZNF124, ZNF132, ZNF138, ZNF14, ZNF142, ZNF154, ZNF157, ZNF17, ZNF177, ZNF18, ZNF180, ZNF182, ZNF197, ZNF213, ZNF224, ZNF225, ZNF226, ZNF23, ZNF233, ZNF235, ZNF253, ZNF256, ZNF280C, ZNF281, ZNF284, ZNF287, ZNF296, ZNF30, ZNF300, ZNF311, ZNF318, ZNF320, ZNF324, ZNF324B, ZNF333, ZNF341, ZNF350, ZNF354B, ZNF407, ZNF414, ZNF430, ZNF431, ZNF439, ZNF445, ZNF446, ZNF454, ZNF460, ZNF462, ZNF480, ZNF485, ZNF486, ZNF490, ZNF493, ZNF500, ZNF513, ZNF514, ZNF517, ZNF527, ZNF532, ZNF543, ZNF549, ZNF550, ZNF551, ZNF552, ZNF554, ZNF558, ZNF562, ZNF564, ZNF565, ZNF566, ZNF568, ZNF570, ZNF571, ZNF573, ZNF578, ZNF579, ZNF583, ZNF585B, ZNF589, ZNF594, ZNF605, ZNF609, ZNF615, ZNF616, ZNF623, ZNF624, ZNF629, ZNF638, ZNF652, ZNF669, ZNF674, ZNF682, ZNF699, ZNF708, ZNF711, ZNF714, ZNF736, ZNF737, ZNF749, ZNF764, ZNF766, ZNF773, ZNF777, ZNF778, ZNF786, ZNF79, ZNF790, ZNF791, ZNF8, ZNF836, ZNF852, ZNF860, ZSCAN16, ZSCAN22, ZSCAN23, ZSWIM3, ZSWIM4, ZSWIM8, ZZEF1

Column: 2040-2392-5-31-S7.xlsx-Sheet1-Unnamed_3
Genes (790): AAAS, AATF, ABL1, ABT1, ACLY, ACTG1, ACTL6A, ACVR2B, ADM2, AFDN, AGO1, AIMP1, AKT1, AKT3, ALDH18A1, ALKBH1, ALMS1, ALPK1, ALX3, ALYREF, AMOTL1, ANKEF1, ANKS1A, ANP32A, ANTXR2, AP3M1, AP5Z1, APEX1, APH1A, APOM, AQR, ARF6, ARHGAP11A, ARID1B, ARID2, ARL13B, ARL2BP, ARL5B, ARRDC3, ASF1A, ATAD2B, AUTS2, AXIN1, BAG6, BARD1, BAZ1A, BAZ2A, BBS9, BCL11A, BCL11B, BCLAF1, BCOR, BEND5, BFAR, BICD1, BLOC1S5, BOD1, BOP1, BRAP, BRI3, BRMS1, BRWD3, BTBD7, BUB3, BYSL, C2CD3, CA12, CABP7, CAD, CADM1, CAPRIN1, CASC3, CASP8AP2, CBL, CBLB, CBS, CBX1, CBX2, CBX5, CBX8, CCAR2, CCDC71, CCNT1, CCNT2, CCSER1, CD2BP2, CDC34, CDCA4, CDH2, CDH24, CDK12, CDK4, CDK5RAP2, CDKAL1, CDKN1B, CDKN2AIP, CDV3, CEBPG, CEBPZ, CENPB, CENPH, CENPV, CEP41, CEP63, CEP85, CEP97, CERS4, CFAP97, CHAF1A, CHD4, CHD9, CHRNA5, CHST10, CHTF8, CIDEB, CISH, CKAP4, CLP1, CNOT1, CNOT6L, COG4, COPB1, CORO1B, CORO1C, COX15, CPSF1, CPSF2, CPSF3, CREB1, CRKL, CRNKL1, CRYGD, CSNK1G1, CSTF1, CSTF2, CTBP2, CTCF, CTDSPL2, CTNNBL1, CUL4B, CUL7, DAXX, DAZAP1, DBN1, DCAF1, DCAF12, DCAF13, DCAF15, DCAF5, DCAF7, DCC, DCP1A, DDOST, DDX20, DDX21, DDX23, DDX39A, DDX6, DESI2, DET1, DHX15, DHX35, DHX8, DHX9, DIDO1, DIP2B, DIPK1B, DIS3L2, DLL1, DLL3, DNAAF2, DNALI1, DNMT3A, DNTTIP1, DOCK7, DPEP1, DPF2, DPYSL4, DTYMK, DUS3L, DUSP4, DVL2, DVL3, DYNC2I2, EED, EEF2, EFNB1, EFNB2, EFTUD2, EHMT1, EHMT2, EIF3B, EIF4A3, EIF4EBP1, ELAVL1, ELMOD2, ELP2, EML4, EMX1, ENAH, EPHA7, ERCC5, ERCC8, ERI1, ESS2, EXOC5, EXT2, EZH2, FADD, FAM171A2, FAM181B, FAM53B, FAM76B, FAM89B, FANCC, FANCE, FANCF, FAT4, FBL, FBLN1, FBRSL1, FBXL12, FEM1C, FER, FEZF2, FGF18, FIZ1, FKBP7, FOXN2, FOXN3, FOXO6, FOXP4, FPGS, FSCN1, FTSJ3, FXR2, G2E3, G6PD, GABPA, GALNT1, GART, GATAD2A, GCN1, GEMIN4, GLCCI1, GLE1, GMPS, GNA13, GNAI3, GPATCH3, GPX7, GSE1, GTF2E1, GTF2I, GTF3C1, GTF3C2, GTF3C3, GTF3C5, GYS1, H1-0, H1-10, H2AC11, H2AC25, H2BC21, H2BC5, H3-3B, HAUS1, HAUS6, HDAC6, HDGF, HIF1A, HMGA1, HNRNPA0, HNRNPAB, HNRNPF, HNRNPL, HNRNPM, HNRNPUL1, HSD17B10, HSF1, HYAL2, IFT140, IFT81, IGF2BP1, IGF2BP3, IGF2R, IGFBP2, IGFBPL1, IGLON5, IKBKG, IL4I1, ILF2, ILF3, IMPDH2, ING1, INTS1, INTS7, INTS9, IPMK, IPO4, IPO9, IRF2BP2, IRF2BPL, ITPRIPL1, JADE3, JRK, KANSL3, KARS1, KAT6A, KATNA1, KAZN, KDELR1, KDM1A, KDM3B, KDM5A, KDM5B, KDM6A, KHDRBS1, KIF20B, KIF26A, KIRREL1, KLHL24, KLHL25, KLHL7, KLHL9, KPNB1, LBH, LCA5, LCOR, LCORL, LDAF1, LDB1, LIG3, LIMK2, LIN9, LMAN2, LMAN2L, LMNB2, LRP5, LRRC1, LRRC42, MACROH2A2, MAD2L2, MAF1, MAGED2, MAML1, MAN2B1, MAP3K7, MASP1, MAZ, MCL1, MCM3AP, MCM7, MCM9, MCMBP, MCPH1, MED13, MED28, MED30, MEPCE, METTL14, MEX3D, MID1, MIDN, MIEF1, MINPP1, MIOS, MKS1, MLH3, MMP15, MMS19, MOSPD1, MPPED2, MRPL42, MRPS16, MSANTD4, MSH6, MSI1, MTA1, MTA2, MTMR1, MXI1, MYCL, MYD88, MYO5B, MYT1, NAA15, NAB1, NARF, NAT10, NCAPG, NCBP1, NEDD9, NEK1, NELFA, NELFB, NELFCD, NFIA, NFIB, NFYA, NHEJ1, NHLH2, NIBAN2, NIPSNAP1, NOB1, NOC3L, NOC4L, NONO, NOP53, NRF1, NSD1, NSD2, NT5C2, NUBP2, NUDT1, NUP107, NUP133, NUP188, NUP205, NUP214, NUP43, NUP58, NUP62, NUP88, NUP98, NVL, NXPH4, ODC1, OTX1, OXSR1, PAK4, PAPOLA, PAPOLB, PAPPA2, PARD6G, PARP11, PASK, PATZ1, PCBP1, PCBP2, PCDHB2, PCIF1, PDCD11, PDCL, PDE9A, PDGFC, PDIA4, PDIA5, PDS5A, PELI2, PFAS, PGAP1, PHB2, PHC2, PHF21B, PHF23, PHF5A, PHF6, PHF8, PHIP, PIAS4, PIBF1, PIGN, PIK3R3, PIP5K1A, PKN1, PKNOX1, PLAG1, PLEKHA8, PML, POGLUT2, POLD3, POLDIP3, POLK, POLR1E, POLR3D, POLRMT, PPAT, PPIP5K2, PPM1D, PPP1R15B, PPP4C, PPP4R3B, PRIM2, PRKAA1, PRKDC, PRKX, PRMT7, PRP4K, PRPF31, PRPF4, PRPF40A, PRPF8, PRPSAP1, PSMC3IP, PSME4, PTGFRN, PTMA, PTOV1, PTPRZ1, PUS3, PWWP2A, PYCR1, QSER1, RAB8A, RAB8B, RAD1, RAI14, RALGPS2, RALY, RASSF1, RAVER1, RBBP4, RBM10, RBM14, RBM15, RBM22, RBM27, RBM3, RBM42, RBPJ, RCC1, RCOR2, RECQL, RFFL, RFWD3, RHOXF2, RING1, RLF, RMI1, RMND1, RNASEH2A, RND3, RNF122, RNF138, RNF166, RNF169, RNF216, RNF5, RNPEP, RP2, RPN2, RPRD1B, RRM1, RRP1B, RSBN1, RSF1, RUVBL1, SAC3D1, SART1, SART3, SCRIB, SEC24A, SEC24C, SEC61A1, SECISBP2, SEL1L3, SEMA3F, SENP1, SENP3, SERINC2, SETDB1, SF1, SF3A3, SF3B1, SF3B3, SGF29, SH3BP4, SHB, SHISA2, SIGLEC11, SIGMAR1, SIN3A, SINHCAF, SIRAL2, SKA2, SLC23A3, SLC25A1, SLC25A39, SLC7A6, SLCO5A1, SMAD4, SMARCAL1, SMARCB1, SMARCC1, SMARCC2, SMARCD1, SMC1A, SMCHD1, SMNDC1, SNRNP200, SNRNP40, SNRPA, SNRPB, SNX6, SOCS4, SON, SORD, SOX4, SOX5, SP3, SPG21, SPNS1, SPSB4, SRC, SRRT, SRSF1, SRSF10, SRSF4, SSRP1, ST18, ST6GALNAC3, ST8SIA1, STAG1, STAG2, STK11, STK35, SUPT16H, SUV39H2, SUZ12, SYMPK, SYNC, SYNCRIP, SYNE2, SYTL3, TAB1, TAF1A, TAF5, TANK, TAX1BP3, TBL3, TBR1, TCF3, TDRD3, TELO2, TET1, TFAM, TFDP1, TGFBR1, THAP11, THAP4, TIFA, TIGD5, TIMM44, TLK2, TLNRD1, TMEM11, TMEM177, TMEM201, TMEM98, TMPO, TMTC4, TNKS, TNPO1, TNPO3, TRDMT1, TRIM24, TRIM28, TRMT44, TSC2, TSC22D2, TSEN34, TTC21B, TTI1, TTI2, TTYH3, TUT1, TXNIP, U2AF2, UBA2, UBALD2, UBE2G1, UBE2I, UBE2R2, UBE4B, UBR5, UBXN7, UCP2, UIMC1, UNG, UPF1, URB1, URB2, USP1, USP19, USP3, USP47, USP6NL, VANGL2, VARS1, VIRMA, VKORC1, VRK1, WAPL, WDHD1, WDR3, WDR77, WRAP53, XAB2, XPO5, XPO6, XPR1, XRCC5, XRN2, YBEY, ZBED8L, ZBTB14, ZBTB17, ZBTB25, ZBTB40, ZBTB5, ZC3H10, ZC3H3, ZC4H2, ZCCHC3, ZCCHC7, ZDHHC15, ZDHHC18, ZFAND3, ZFAT, ZFP64, ZFPM2, ZKSCAN2, ZKSCAN4, ZKSCAN5, ZKSCAN8, ZMYM2, ZMYM4, ZNF100, ZNF134, ZNF143, ZNF148, ZNF160, ZNF195, ZNF212, ZNF217, ZNF22, ZNF227, ZNF229, ZNF230, ZNF24, ZNF250, ZNF260, ZNF28, ZNF285, ZNF292, ZNF345, ZNF451, ZNF484, ZNF496, ZNF507, ZNF516, ZNF519, ZNF526, ZNF548, ZNF561, ZNF569, ZNF581, ZNF606, ZNF610, ZNF618, ZNF620, ZNF628, ZNF646, ZNF649, ZNF654, ZNF668, ZNF670, ZNF672, ZNF678, ZNF681, ZNF687, ZNF701, ZNF703, ZNF765, ZNF772, ZNF787, ZNF792, ZNF813, ZNF837, ZNF84, ZNF85, ZNF93, ZNRD2, ZSCAN12, ZSCAN20, ZSCAN30, ZSWIM5, ZXDC, ZZZ3
